Gene lists read by software from the paper's tables and supplementary files (Rummagene). Names were converted to human gene symbols, whatever the organism studied; row order is not kept.

Genes (32): NECTIN1, PITX1, CRYBG2, ZNF750, S1PR5, GNA15, HSPB1, PERP, LAD1, EPHX3, TACSTD2, LY6D, S100A9, DENND2C, S100A16, GJB5, REEP4, IL20RB, NECTIN4, TRIM29, LYPD3, PPP1R13L, S100A14, GJB3, ADGRF4, SFN, KRT5, FAT2, IRF6, GPR87, HES2, S100A11
Column: FEB4-13-2124.nxml--Gene_symbol
Caption: GO analysis suggested that RHOV‐related genes may be involved in various biological processes (Table **9**)  Top‐100 genes of most similar expression pattern with RHOV in pan‐cancerTRIM7TMEM79FAM83CPROM2SERPINB5PLEKHN1PRRG4CSTAZNF185STARD5TYMPPRSS22KRT17RAPGEFL1DSPALG1LSERPINB4GRHL3HCAR3DUSP7GPR157C1orf74ITPKCMICALL1FXYD3AC005262.3SCO2HNRNPA1P33CDKN2BARPC5LGLTPOVOL1RAB25

Genes (31): TMEM40, SDC1, CERS3, S100A8, RARG, HCAR2, ANXA8L1, PGLYRP3, TMPRSS11D, ATP1B3, DSG3, CSTB, FAM110A, SERPINB3, FABP5, PKP3, EVPL, SERPINB13, SACK1A, GRHL1, PKP1, S100A2, GSDMC, IPPK, RHBDL2, ANXA8, IER5, SEMA4B, CAPNS2, DTX2, DSC3
Column: FEB4-13-2124.nxml--Gene_symbol_1

Genes (30): SCO2, CDKN2B, OVOL1, HCAR3, PRRG4, DSP, PLEKHN1, RAB25, TMEM79, SERPINB4, TYMP, FXYD3, SACK1C, PROM2, ITPKC, GPR157, DUSP7, SERPINB5, RAPGEFL1, ZNF185, KRT17, CSTA, STARD5, TRIM7, ARPC5L, GRHL3, MICALL1, PRSS22, GLTP, C1orf74
Column: FEB4-13-2124.nxml--Gene_symbol_2

Paper: PMC10626275
